Source: Rummagene, which extracts columns of genes from supplementary tables. Genes are given as human symbols even where the study used another organism, and not in the table's order.

Genes (32): IL18RAP, LCN2, BANK1, SIGLEC5, RBIS, SPARC, CCR3, ADGRG1, PARP9, HLA-DPB1, ANXA3, HLA-DQA1, DYSF, SAMD9L, FCER1A, MS4A1, MCEMP1, IFITM3, ALPL, FCMR, CLC, PDK4, PI3, FGFBP2, ZNF429, PF4V1, NRGN, CHURC1, FCGR1A, EPSTI1, RIPOR2, JCHAIN
Column: pone.0097491.s004.docx-0-Females_TOP_10_genes_COPD_vs_Smokers_2
Caption: transcriptional response to smoking. Results are explained in detail in the data S1 (and **Tables S2**)  Top 10 differentially expressed genes at baseline between COPD patients and Smokers, stratified by sex. Gene ID, affymetrix probe ID, log ratio and FDR.(DOCX)  Click here for additional data file

Genes (27): TNFRSF25, PTPRN2, P2RY14, RPS26, CAMP, CFD, MXRA7, IFITM3, SAMD9L, PARP9, CLEC12A, ALG13, TCL1A, CHURC1, FCGR1A, EPSTI1, SLPI, HLA-DPB1, MAPK14, INKA2, GBP5, SIGLEC5, DHRS9, LCN2, EIF1AX, AIM2, SLC45A4
Column: pone.0097491.s005.docx-0-TOP_10_genes_different_at_baseline_in_COPD_males_vs_COPD_females_2
Caption: smoking. Results are explained in detail in the data S1 (and Tables S2 and **S3**)  Top 10 differentially expressed genes at baseline due to gender differences in COPD patients and in healthy smokers. Gene ID, affymetrix probe ID, log ratio and FDR.(DOCX)  Click here for additional data file

Genes (229): HSPH1, RPL10, DHRS13, SPON2, DCP2, CREB5, BTG2, SLC30A1, KLF9, AHR, PDE3B, ZNF644, HMGCL, RBBP6, PTGS1, SIPA1L2, ZNF12, SMAP2, CPSF6, TMCC3, ADGRG1, CPD, SAP30, CST7, SON, ZNF268, ARGLU1, KLRD1, TENT5A, CCDC85B, PKN2, PPIP5K2, BAZ1B, RAD23B, SH2D1A, ARRDC3, CEBPD, REPS2, JUN, EOMES, SNX13, HSPA5, ING1, TMEM170B, BCL2A1, S1PR1, THEMIS, DDIT4, APMAP, SRP19, TM2D3, ADH5, MME, CYBB, AP3B1, MTX3, BCL2, MXD1, GPR18, C6orf120, CSRNP1, SSH2, NANS, FNBP4, TNFSF14, STK17B, S1PR5, KLRF1, WIPF1, SPAG9, UBE2W, TRIM23, SLA, ACBD5, ZNF397, CLEC4E, PABPN1, FBXO28, PSME3IP1, DIS3L, FOS, TNRC6B, FNDC3A, KMT2E, KYNU, LILRB4, TRIM13, DDX5, ETS1, ZNF441, SRSF10, MAD2L1BP, ELMOD2, RBM6, PREPL, CHST11, CLC, CDA, KLF4, CD24, RUNX3, NFAT5, IL18RAP, KDM7A, TGFBR3, ABCG1, FKBP5, PAFAH1B1, GPR183, EIF2D, ZNF302, MIS12, ZNF564, ADRB2, ZNF267, RIF1, HINT3, NELL2, RELL1, EDRF1, MTARC1, VCPIP1, LRRC57, TLE4, USP15, KCNJ15, AK2, SP100, MYBL1, EGR1, EIF4A1, PXN, CBLL1, EMILIN2, CCNL1, HEG1, DDX17, EIF4A2, HOPX, CLEC4D, CLK1, TXK, RBM4, NSUN6, RRM2B, RABEP1, CXCL1, TSC22D3, GATAD1, ABHD13, RNASE2, CXCL8, CCPG1, IL6ST, ELF2, MS4A6A, TMEM41B, FCRL6, ABHD5, AMIGO2, GSAP, SLC16A6, HLX, CD69, MCEMP1, PTER, DHRS9, TASOR2, WIPI2, DUSP1, SLC12A9, SNCA, BIRC3, SLFN5, IL1R2, TBX21, SOCS4, DYRK2, RORA, CPEB2, ARHGEF40, ANXA3, VCAN, SAT1, STK4, NUFIP2, SGK1, G0S2, KLF10, MGAT4A, TRIB1, JDP2, PADI4, ANKRD10, TM9SF3, GZMB, TRA2B, IL18R1, COQ2, PTGS2, TRA2A, DCP1A, SLC31A2, NT5C2, CEP350, RUBCNL, MGAM, MAPK14, ZFAND6, KMT2C, FADD, ZNF652, RALBP1, XYLT1, FAM217B, RBM7, POU2AF1, DNAJB1, RGCC, GON4L, IRS2, FGFBP2, VNN2, FOSL2, KLHL9, MMP9, UBA6, BAX, UFL1
Column: pone.0097491.s003.docx-0-symbol
Caption: indicate up or down DE, respectively in NS, S and COPD stratified by sex (**Table S1**)  Complete list of differentially expressed genes (DE) in COPD patients, smokers (S) and non-smokers (NS) stratified by sex. Gene ID, affymetrix probe ID, log ratio and FDR.(DOCX)  Click here for additional data file

Paper: PMC4022517
